Gene lists read by software from the paper's tables and supplementary files (Rummagene). Names were converted to human gene symbols, whatever the organism studied; row order is not kept.

Genes (39): ACRV1 AIFM1 ANXA1 APH1A AR CALHM5 CDHR4 CFAP47 CRTC3 DISC1 EGFLAM ESM1 FOXF1 GNRH2 GRP ICMT KCNA10 LRRC17 LRRC27 LRTOMT MDFIC NR0B1 NR3C1 NR3C2 NR4A3 NTNG1 NUP107 PGR PLAUR PRCC PROK2 REEP1 SHBG SIGLEC15 SLC8A3 TEX101 TMEM86B TSPAN13 TSSC4
Column: 41598_2025_Article_93377.nxml-Table_2-Gene

Genes (1965): A1BG ABCC8 ABLIM1 ABO ACRV1 ADAM33 ADAMTS17 ADAMTSL1 ADAMTSL2 ADAMTSL4 ADGRG1 ADORA3 ADTRP AEN AFAP1L2 AFF1 AFF2 AFTPH AGA AGER AGFG1 AGFG2 AGL AGTR1 AIFM1 AK5 AKAP1 ALCAM ALK ALX4 AMDHD2 AMIGO1 AMIGO2 AMIGO3 AMY1A AMY2A AMY2B ANAPC10 ANGPTL1 ANGPTL6 ANHX ANO7 ANP32B ANXA1 AP1M2 APCS APH1A APH1B APOA2 APOH AQP1 AQP10 AQP12A AQP12B AQP2 AQP3 AQP4 AQP5 AQP6 AQP7 AQP9 AR ARCN1 AREG ARFGEF1 ARFGEF2 ARGFX ARHGAP17 ARHGAP33 ARHGAP39 ARHGEF7 ARID3A ARID3C ARID5A ARMCX2 ARPP21 ARRDC1 ARSA ASAH2B ASGR1 ASGR2 ASIC1 ASIC3 ASMTL ASPN ASRGL1 ATMIN ATOH1 ATP6V0A1 ATP6V1E2 ATRAID ATRN ATXN7L2 AUNIP AVPR2 AWAT1 AXL AZGP1 AZI2 B3GAT3 B3GNT4 B3GNT9 B4GALT1 B4GALT2 B4GALT3 B4GALT4 BAALC BACC1 BACH1 BAHD1 BAMBI BANK1 BASP1 BATF2 BAZ2A BBC3 BBS9 BCAN BCAR1 BCAS1 BCL11B BCL6 BCL6B BCO1 BEGAIN BEND2 BGN BORCS8-MEF2B BRME1 BSDC1 BSG BTAF1 BTC BTLA BTNL8 BTRC BUD31 C10orf105 C10orf95 C11orf16 C11orf24 C11orf97 C12orf56 C16orf90 C1QL2 C1QTNF8 C1R C1orf116 C1orf141 C1orf174 C1orf198 C1orf94 C20orf173 C20orf203 C2orf81 C3orf18 C5orf24 C5orf52 C8A C9orf152 CABLES2 CABYR CADM1 CADM2 CAGE1 CALHM5 CALR CALR3 CAMTA1 CAMTA2 CANX CARD19 CARMIL1 CARMIL2 CARMIL3 CASC3 CAST CATSPERZ CBLN1 CCDC120 CCDC166 CCDC185 CCDC190 CCDC47 CCDC7 CCDC8 CCN6 CCR2 CCR5 CCSER1 CD14 CD160 CD180 CD19 CD1B CD1C CD1D CD1E CD2 CD207 CD22 CD248 CD27 CD276 CD28 CD320 CD3D CD3E CD3G CD4 CD40 CD44 CD46 CD47 CD58 CD59 CD68 CD69 CD72 CD84 CDC42EP1 CDC42EP4 CDC45 CDCA5 CDCP1 CDCP2 CDH11 CDH15 CDH16 CDH2 CDH4 CDHR4 CDHR5 CDIPT CDKN1C CDSN CDV3 CDX4 CEACAM1 CEACAM19 CEACAM21 CEACAM8 CEBPB CELA2B CEMP1 CEP68 CEP72 CEP78 CEP97 CERS1 CFAP410 CFAP47 CFAP65 CFC1 CFC1B CFDP1 CFP CGA CHAD CHADL CHAMP1 CHI3L1 CHID1 CHTF8 CIART CIC CIITA CIMIP2A CIMIP6 CITED2 CIZ1 CKAP2 CLBA1 CLC CLCC1 CLCN1 CLCN2 CLDN11 CLDN2 CLDN7 CLEC10A CLEC11A CLEC12A CLEC12B CLEC18A CLEC18B CLEC18C CLEC1B CLEC2A CLEC2B CLEC2D CLEC2L CLEC3B CLEC4A CLEC4C CLEC4D CLEC4E CLEC4F CLEC4G CLEC4M CLEC5A CLEC6A CLEC7A CLEC9A CLGN CLPSL1 CLPSL2 CLSTN1 CLSTN2 CLSTN3 CMKLR1 CMPK1 CNGB1 CNOT3 CNTN3 CNTN4 CNTN6 COL8A2 COLEC11 COLEC12 COMP COPS5 CORO1A COX11 COX19 COX7A1 COX7A2 COX7A2L CPAMD8 CPN2 CRABP1 CRABP2 CRB1 CRB2 CREB3L3 CREB5 CRELD1 CRIPTO CRLF1 CRLF2 CRP CRTC1 CRTC3 CRYBG2 CSF1 CSF2RA CSF2RB CSNK2B CSRNP3 CT47A5 CTCFL CUZD1 CX3CL1 CX3CR1 CXADR CXorf66 CYB561A3 CYB561D1 CYP11B1 DAB1 DACH2 DBNDD2 DCAF6 DCK DCN DCP1A DCTN4 DEF8 DEFB112 DEFB119 DEGS1 DGUOK DHRS7 DISC1 DKK1 DKK2 DKK3 DLGAP4 DLK1 DLK2 DLL4 DLX1 DMAC2 DMRTC1 DMTN DNAAF11 DNAJA2 DNAJB6 DNER DNMT3A DNPEP DPH3 DPP10 DPPA3 DPPA4 DRC3 DRC5 DSC2 DSN1 DSTYK DUT EBF4 EBI3 EBPL ECM2 EDA2R EED EEF1AKMT3 EFEMP1 EFNA1 EFNA2 EFNA3 EFNA4 EFS EGFL6 EGFL8 EGFLAM EGFR EGR2 EGR3 EHBP1 EIF4EBP2 ELF2 ELFN1 ELFN2 ELK3 ELK4 ELL3 ELOA2 ELOVL1 ELOVL3 ELOVL4 ELOVL5 ELOVL7 EMB EML6 EMP3 ENSA ENTR1 EPHA3 EPM2A EPOP EPYC ERBB2 ERBB3 ERBB4 ERI1 ERI3 ERLEC1 ERP27 ERV3-1 ERVMER34-1 ESAM ESM1 ETFDH ETV1 ETV2 ETV3 EXO1 EYA2 F3 FAAP20 FABP1 FABP2 FABP3 FABP4 FABP5 FABP6 FABP7 FABP9 FAF2 FAM110B FAM117A FAM120B FAM135A FAM149B1 FAM171A1 FAM181B FAM193B FAM217B FAM219A FAM222A FAM53B FAM53C FAM8A1 FAS FBXL12 FBXL13 FBXL14 FBXL15 FBXL19 FBXL2 FBXL4 FBXL5 FBXL7 FBXO17 FBXO44 FBXO6 FBXO8 FBXW11 FCAR FCER1A FCGR2A FCGR2B FCGR2C FCGR3A FCGR3B FCHO1 FCN3 FCRL1 FCRL2 FCRL3 FCRL4 FCRL5 FCRL6 FCRLA FCRLB FES FGA FGB FGF1 FGF10 FGF11 FGF12 FGF13 FGF14 FGF16 FGF17 FGF18 FGF19 FGF2 FGF20 FGF21 FGF22 FGF23 FGF3 FGF4 FGF5 FGF6 FGF7 FGF8 FGF9 FGFR1 FGFR2 FGFR3 FGG FHIP1A FIP1L1 FLRT1 FLRT2 FLRT3 FLT1 FLT3 FLYWCH2 FMOD FNDC3B FOXA1 FOXB1 FOXC1 FOXC2 FOXD1 FOXE1 FOXE3 FOXF1 FOXF2 FOXI3 FOXJ1 FOXL2NB FOXO1 FOXP1 FREM1 FUT4 FUZ FXN FYB2 FZR1 GAA GAB2 GAL GAL3ST2 GALM GALNT15 GALT GAP43 GARIN3 GAS2L1 GAS6 GATA2 GATA3 GATA6 GATAD2A GATM GBF1 GBGT1 GBX1 GC GCM2 GCSAM GEN1 GFI1 GFI1B GGA3 GGN GIP GLA GLCE GLI1 GLT6D1 GLT8D1 GLT8D2 GML GNAS GNB4 GNE GNPTG GNRH2 GORASP1 GORASP2 GP1BA GP1BB GP2 GP5 GP9 GPATCH2L GPCPD1 GPR132 GPR137 GPR139 GPR156 GPR31 GPR52 GPRASP3 GPRC5A GREB1 GRIA4 GRP GSTA2 GSTA3 GSTA4 GSTM3 GSTM5 GUSB GXYLT1 GXYLT2 GYG1 GYG2 GYPB H1-8 HAPLN4 HAX1 HBEGF HCFC1R1 HDAC9 HDX HELT HEPACAM HEPACAM2 HERC6 HEXA HEXB HEXD HEY1 HHIP HIC2 HIPK1 HLF HMGN5 HNF1A HNF1B HOXA2 HOXA4 HOXA5 HOXB1 HOXC10 HOXD10 HRH4 HROB HSD3B7 HSF1 HSFY2 HTR3B ICA1 ICA1L ICAM1 ICAM2 ICAM3 ICAM4 ICMT ICOS IFNA1 IFNA10 IFNA13 IFNA14 IFNA16 IFNA17 IFNA2 IFNA21 IFNA4 IFNA5 IFNA6 IFNA7 IFNA8 IFNAR2 IFNB1 IFNE IFNG IFNLR1 IFNW1 IFT54 IGDCC3 IGFALS IGSF1 IGSF10 IGSF21 IGSF22 IGSF23 IKZF1 IKZF2 IKZF3 IL10RA IL10RB IL12B IL12RB1 IL13RA1 IL13RA2 IL17B IL17RA IL17REL IL19 IL1A IL1B IL1R1 IL1R2 IL1RAP IL1RAPL2 IL1RN IL20 IL20RB IL21R IL22 IL22RA1 IL22RA2 IL24 IL27RA IL2RB IL2RG IL33R IL34 IL36A IL36B IL40 IL4R IL5RA IL6R IL6ST IMPG1 INAVA INO80C INSM1 INSM2 INSYN1 IQCC IRAK1 IRAK3 IRAK4 IRF2BP2 IRX3 ISG20 ITFG1 ITGB1 ITGB2 ITGB3 ITGB5 ITGB6 ITGB7 ITGBL1 ITLN1 IVL IWS1 JAG2 JAM2 JAZF1 JUNB KALRN KATNBL1 KCNA10 KCNK18 KCP KCTD9 KDR KERA KHNYN KIR2DL1 KIR2DL3 KIR2DL4 KIR2DS1 KIR2DS4 KIR2DS5 KIR3DL2 KIR3DL3 KIR3DS1 KIRREL1 KIRREL3 KIT KLF10 KLF11 KLF17 KLF9 KLRB1 KLRC1 KLRC2 KLRC4-KLRK1 KLRD1 KLRF1 KLRF2 KLRG1 KLRG2 KNOP1 KPTN KRT14 KRT7 KRT82 KRTAP1-1 KRTAP1-3 KRTAP1-5 KRTAP10-1 KRTAP10-12 KRTAP10-2 KRTAP10-3 KRTAP13-1 KRTAP13-2 KRTAP13-4 KRTAP19-5 KRTAP2-1 KRTAP2-4 KRTAP20-3 KRTAP24-1 KRTAP26-1 KRTAP27-1 KRTAP3-3 KRTAP4-1 KRTAP4-3 KRTAP4-6 KRTAP4-7 L3HYPDH LAIR2 LAMB4 LAMC3 LAMP1 LAMP3 LAMTOR1 LARGE1 LARGE2 LARP1 LARP1B LARP4 LAT LAYN LCE2B LCN8 LCNL1 LDLRAD4 LEF1 LGALS1 LGALS12 LGALS13 LGALS14 LGALS2 LGALS3 LGALS4 LGALS7B LGALS8 LGALS9 LGALS9B LGALS9C LGALSL LHX4 LIAT1 LILRA1 LILRA3 LILRA4 LILRA5 LILRB5 LIMA1 LIMK2 LIN28A LIN28B LINGO1 LINGO2 LINGO3 LINGO4 LLGL2 LMTK3 LOC101929601 LRAT LRATD1 LRATD2 LRCH1 LRCH3 LRCH4 LRCOL1 LRFN1 LRFN2 LRFN3 LRFN4 LRFN5 LRG1 LRIG1 LRIG2 LRIG3 LRIT1 LRIT2 LRMDA LRP12 LRRC1 LRRC10 LRRC10B LRRC14 LRRC14B LRRC15 LRRC17 LRRC18 LRRC19 LRRC2 LRRC20 LRRC23 LRRC24 LRRC25 LRRC26 LRRC27 LRRC28 LRRC3 LRRC31 LRRC32 LRRC34 LRRC36 LRRC37A LRRC37A2 LRRC37A3 LRRC37B LRRC39 LRRC3B LRRC3C LRRC4 LRRC40 LRRC42 LRRC43 LRRC46 LRRC49 LRRC4C LRRC52 LRRC55 LRRC56 LRRC57 LRRC58 LRRC59 LRRC61 LRRC66 LRRC70 LRRC71 LRRC72 LRRC73 LRRC75A LRRC75B LRRC8A LRRC8B LRRC8C LRRC8D LRRC8E LRRCC1 LRRD1 LRRN1 LRRN2 LRRN3 LRRN4 LRRTM1 LRRTM2 LRRTM3 LRRTM4 LRTM1 LRTM2 LRTOMT LSAMP LSM14A LSP1 LSR LTAP1 LTBP1 LTBP3 LTBR LTK LUM LXN LY6G5B LY75 LYG1 LYG2 LYNX1 LYPD4 LYPD6 LYPD6B LYSMD1 LYSMD2 MACIR MACROD2 MAD2L1BP MAG MAGED4 MAMLD1 MAMSTR MAP1S MAP3K7 MAP3K7CL MAP6D1 MAP7D2 MAPT MARVELD3 MASP2 MATR3 MBD1 MBL2 MBNL3 MBP MC1R MC3R MC4R MCPH1 MCRS1 MDFIC MDGA1 MDGA2 MED26 MEF2A MEF2C MEFV MERTK MET METTL17 METTL21A MEX3B MFSD6 MGAM MGARP MGRN1 MICALL1 MILR1 MIP MITF MLLT3 MLXIPL MOB3C MOG MPHOSPH10 MPHOSPH9 MPI MRC1 MRNIP MRPL22 MRPL24 MRPL27 MRPL32 MRPL4 MRPL43 MRPL48 MRPS10 MRPS12 MRTFB MS4A1 MS4A14 MSC MSI1 MSL2 MSMB MSMO1 MT3 MTF1 MTNAP1 MUC15 MUC7 MUSK MYBL1 MYBPC1 MYCL MYCN MYH11 MYH13 MYH14 MYH15 MYH2 MYH3 MYH8 MYH9 MYO16 MYO19 MYO1A MYO1B MYO1C MYO1D MYO1H MYO5A MYO5B MYO5C MYO6 MYO7A MYOCD MYORG MYOT MYOZ1 MYOZ2 MYOZ3 MYPOP MYT1L NAA30 NAGK NAGLU NAGPA NAP1L1 NAP1L4 NAP1L5 NAT16 NBPF6 NCAM1 NDUFA10 NDUFA11 NECTIN1 NECTIN2 NECTIN3 NECTIN4 NEDD1 NEDD9 NEFM NELFA NELL1 NETO1 NEU1 NEU2 NEU3 NFAM1 NFASC NFE2 NFIA NFKB2 NFKBIL1 NFYC NINJ2 NIPA1 NKX2-1 NLGN4Y NLRC3 NLRP1 NLRP12 NLRP13 NLRP14 NLRP4 NLRP7 NLRP8 NME9 NOL3 NOLC1 NOMO2 NPNT NPPB NPR3 NPTN NPTX2 NPTXR NR0B1 NR1I2 NR1I3 NR2C1 NR3C1 NR3C2 NR4A3 NRG1 NRG2 NRG4 NRROS NRXN1 NRXN3 NTM NTN3 NTN4 NTN5 NTNG1 NTRK1 NTRK2 NTRK3 NUCKS1 NUDCD2 NUFIP2 NUMB NUP107 NUP42 NUP43 NXN NYX OAS2 OCLN OGFR OGN OIP5 OLR1 OMD OPCML OPTC OR10G3 OR10G4 OR10G7 OR10G8 OR10G9 OR10H1 OR10H3 OR10H4 OR10H5 OR10J1 OR10J5 OR10S1 OR10T2 OR11A1 OR11L1 OR12D3 OR13F1 OR14A16 OR14I1 OR14J1 OR1A1 OR1A2 OR1C1 OR1D2 OR1D5 OR1E1 OR1E2 OR1F1 OR1J1 OR1J4 OR1K1 OR1L1 OR1L4 OR1M1 OR1N1 OR1S2 OR2A12 OR2A14 OR2A2 OR2B6 OR2D3 OR2G3 OR2G6 OR2S2 OR2T10 OR2T12 OR2T2 OR2T33 OR2T35 OR2V2 OR2W3 OR3A3 OR4A16 OR4B1 OR4C12 OR4C3 OR4D1 OR4D10 OR4D9 OR4F17 OR4K15 OR4K2 OR4K5 OR4L1 OR4M1 OR4N5 OR4S1 OR4X2 OR51A4 OR52E2 OR52M1 OR52W1 OR56A3 OR5A2 OR5AK2 OR5AP2 OR5AS1 OR5B12 OR5D13 OR5D14 OR5H6 OR5I1 OR5M9 OR6C3 OR6C4 OR6C6 OR6C70 OR6S1 OR6V1 OR6X1 OR7A10 OR7A5 OR7C1 OR7C2 OR7D2 OR7D4 OR8D1 OR8G1 OR8G5 OR8H1 OR8H3 OR8U3 OR9A2 OR9A4 ORAI3 ORC3 OS9 OSBP2 OSBPL10 OSBPL11 OSBPL3 OSBPL5 OSBPL6 OSBPL7 OSBPL8 OSBPL9 OSER1 OSMR OSR2 OTOS OTP P4HB PABIR1 PABIR2 PABIR3 PACRGL PAFAH1B1 PALLD PAPPA2 PAQR5 PARS2 PATE1 PATE3 PAX8 PAX9 PCDH1 PCDH7 PCDH9 PCDHA3 PCDHA7 PCDHB1 PCDHB14 PCDHB4 PCDHB5 PCDHGA10 PCDHGB7 PCOLCE PDCD1LG2 PDGFRL PDPN PDX1 PEAR1 PELI3 PGCKA1 PGLYRP1 PGLYRP2 PGLYRP3 PGLYRP4 PGM1 PGM2L1 PGM3 PGR PHACTR4 PHF21B PHF7 PHLPP1 PHLPP2 PHOX2A PIDD1 PIGQ PIK3AP1 PIK3C2B PILRA PINLYP PIP PITX3 PKD1L3 PKDCC PLA2G4D PLA2R1 PLAAT2 PLAAT3 PLAAT4 PLAAT5 PLAG1 PLAGL1 PLAUR PLEKHG4 PLEKHG7 PLEKHN1 PLEKHS1 PLPP1 PLXNA1 PLXNA2 PLXNC1 PLXND1 PMP2 PMP22 PNISR PNN PODNL1 PODXL POFUT2 POLD3 POLR3H POM121 PON1 PON2 PON3 PORCN POU2AF2 POU2F3 POU4F2 POU6F2 PPHLN1 PPP1R3B PPP1R7 PPP2R1A PPP2R1B PPP3R2 PPP4R2 PPP6C PPP6R1 PPP6R3 PRAM1 PRAMEF1 PRAMEF25 PRB4 PRCC PRDM1 PRELP PRG2 PRG3 PRICKLE3 PRKAB1 PRKAB2 PRKRA PRLR PROK1 PROK2 PROSER2 PRR19 PRR20C PRR22 PRR23A PRR23B PRR23C PRR29 PRR30 PRRG3 PSCA PSD PSD2 PSD3 PSD4 PSEN2 PSG11 PSG2 PSG4 PSG5 PSG6 PSG8 PTGER1 PTGER3 PTGR2 PTK2 PTK2B PTTG1 PTTG1IP PTTG2 PTX3 PTX4 PVR PYGO2 QRICH1 R3HDM2 RAB11FIP1 RAB3IP RAD17 RAD51AP1 RAI2 RANBP3 RANGAP1 RARRES1 RASSF5 RBBP5 RBM26 RBMS1 RBMS3 RBP1 RBP2 RBP3 RBP4 RBP5 RBP7 RCSD1 RDH11 RDH12 RDH13 RDH14 RDH8 REEP1 REG1A REG1B REG3A REG3G REG4 RELL2 RELT RENBP REP15 REST RET RETSAT RFX3 RFXAP RHCE RHD RIPK4 RLBP1 RNASEH2C RNF135 RNF169 RNF216 RNF38 RNPEP ROBO1 ROBO2 ROBO4 ROPN1 ROPN1B ROR2 RPE65 RPL10L RPS20 RPS23 RPTOR RREB1 RRM1 RSPH6A RSPO1 RSPO2 RSPO3 RSU1 RTN4 RTN4R RTN4RL1 RUNDC3A RUNDC3B RUNX1 RUNX3 RYBP RYK SALL1 SALL3 SAP25 SATL1 SAXO2 SAXO4 SCG3 SCML4 SCN3B SCN4B SCNN1A SCRN3 SEC31A SELE SELL SELP SEMA3B SEMA3C SEMA3E SEMA3F SEMA3G SEMG1 SERPINA9 SERPINB11 SERPINB13 SERPINB2 SERPINB5 SERPINB6 SERPINB7 SERPINB8 SERPINB9 SERPINC1 SERPINF2 SERPING1 SERPINI2 SERTM1 SESTD1 SEZ6L SF3B1 SFTPD SGIP1 SGO1 SH3BP5 SH3RF2 SHBG SHOC2 SI SIGLEC1 SIGLEC10 SIGLEC11 SIGLEC12 SIGLEC14 SIGLEC15 SIGLEC5 SIGLEC6 SIGLEC7 SIGLEC8 SIGLEC9 SKP2 SLAIN1 SLAMF6 SLAMF9 SLC13A3 SLC14A1 SLC14A2 SLC15A1 SLC15A5 SLC19A3 SLC22A6 SLC22A8 SLC23A1 SLC24A1 SLC25A10 SLC28A1 SLC2A1 SLC2A10 SLC2A11 SLC2A14 SLC2A2 SLC2A3 SLC2A5 SLC2A6 SLC2A8 SLC2A9 SLC30A8 SLC35A3 SLC39A8 SLC50A1 SLC8A1 SLC8A2 SLC8A3 SLIT1 SLIT2 SLIT3 SLITRK1 SLITRK3 SLITRK4 SLITRK5 SLITRK6 SLPI SLURP1 SMAD7 SMAGP SMAP1 SMAP2 SMARCB1 SMTNL1 SNRPA1 SORCS1 SORCS3 SOX10 SOX11 SOX17 SOX18 SOX2 SOX7 SOX8 SOX9 SP1 SP3 SP4 SP6 SP7 SP8 SP9 SPACA4 SPAG8 SPATA31G1 SPATC1 SPI1 SPINK13 SPINK9 SPMIP9 SPRR3 SPRY3 SPRYD3 SPSB4 SQOR SRD5A1 SRD5A2 SRD5A3 SRRM3 SSBP2 SSBP3 ST18 STAMBP STAT5A STAT6 STBD1 STIM1 STIM2 STK11IP STPG1 STPG3 STRN4 SUMF1 SUMF2 SUPT20H SWI5 SYNC SYNM SYNPO TACC2 TAF4B TAF6 TAL1 TARBP2 TASP1 TBC1D5 TBCE TBCEL TBKBP1 TBL2 TBX15 TBX18 TBX22 TBX5 TBXA2R TCEAL4 TCEAL6 TCERG1L TCF12 TCF4 TCF7 TCF7L1 TCF7L2 TCP11 TCTN1 TCTN3 TECR TECRL TEK TEX101 TEX14 TEX55 TFRC TGFA TGM2 TGM6 THADA THAP11 THAP4 THAP5 THBS1 THBS2 THBS3 THBS4 THOC6 THSD1 THSD7B TIE1 TJAP1 TK2 TLE4 TLE5 TLR1 TLR10 TLR2 TLR3 TLR4 TLR5 TLR6 TMC1 TMEFF1 TMEM106B TMEM123 TMEM150A TMEM185A TMEM215 TMEM217 TMEM25 TMEM259 TMEM44 TMEM86B TNFRSF10D TNFRSF11A TNFRSF11B TNFRSF14 TNFRSF18 TNFRSF1B TNFRSF25 TNFRSF4 TNFRSF6B TNIP2 TNK1 TNK2 TNNI3K TNRC6A TNXB TOGARAM1 TONSL TOP2A TOP3A TOP3B TOR1AIP1 TOX TOX2 TOX4 TP53AIP1 TP53TG3 TPBG TPD52L2 TPGS2 TPRX1 TRAPPC13 TREX1 TREX2 TRIL TRIM14 TRIM17 TRO TRPC1 TRPC4 TRPV1 TSHR TSHZ1 TSHZ2 TSKU TSPAN13 TSPY8 TSPYL1 TSPYL5 TSSC4 TUBA4A TUBAL3 TUBB1 TUBD1 TUBE1 TUSC1 TUT1 TXNDC15 TYMS TYRO3 UBAP1L UCKL1 UFD1 UGGT1 UNC5B UNC5C UPRT UQCRB USB1 USP1 USP18 USP39 USP50 VAPA VASN VCAN VDR VEGFA VEGFC VGLL3 VIT VMO1 VN1R1 VSIG2 WAC WDR20 WDR25 WDR33 WDR47 WDR55 WDR76 WDR81 WFDC12 WFDC6 WHRN WIF1 WIPF1 WNT2 WT1 XRRA1 XXYLT1 XYLT2 YAF2 YY1AP1 ZAP70 ZAR1 ZBTB25 ZBTB4 ZBTB42 ZBTB49 ZC3H12A ZC3H12B ZCWPW1 ZDHHC16 ZDHHC20 ZEB2 ZFAND6 ZFP2 ZFP36L2 ZFP91 ZFPM1 ZIC2 ZIC5 ZMYM6 ZNF148 ZNF181 ZNF19 ZNF214 ZNF215 ZNF219 ZNF232 ZNF283 ZNF286A ZNF317 ZNF329 ZNF362 ZNF365 ZNF395 ZNF414 ZNF423 ZNF428 ZNF438 ZNF441 ZNF473 ZNF513 ZNF555 ZNF559 ZNF566 ZNF57 ZNF571 ZNF574 ZNF579 ZNF596 ZNF623 ZNF628 ZNF629 ZNF655 ZNF668 ZNF674 ZNF692 ZNF70 ZNF703 ZNF75A ZNF770 ZNF8 ZNF837 ZNF843 ZNF92 ZSCAN10 ZSCAN30 ZSCAN32 ZSCAN5A ZYG11A ZYG11B
Column: 41598_2025_93377_MOESM3_ESM.xlsx-Table_S1-Top_2000_disease_enriched_MOA_proteins

Paper: PMC11926353
